Paper: PMC12077887
Source: Rummagene, which extracts columns of genes from supplementary tables. Genes are given as human symbols even where the study used another organism, and not in the table's order.

Column: jci-135-180900-s277.pdf-8-Protein
Genes (23): A1BG A2M ABI1 ACAP1 ACIN1 ACLY ACP1 ACTB ACTC1 ACTN1 ACTN4 ACTR1B ACTR2 ACTR3 ADAM10 ADD1 AFM AGT AHCY AHNAK AHSG AHSP AK1

Column: jci-135-180900-s277.pdf-9-Protein
Genes (24): AK2 ALAD ALDH1A1 ALDOA AMBP AMPD3 ANK1 ANP32A ANP32B ANP32E ANXA1 ANXA11 ANXA2 ANXA3 ANXA4 ANXA5 ANXA6 ANXA7 APBB1IP APCS APEH API5 APLP2 APOA1

Column: jci-135-180900-s277.pdf-10-Protein
Genes (24): APOA2 APOA4 APOB APOBR APOC1 APOC2 APOC3 APOC4 APOD APOE APOF APOH APOL1 APOM APP AQP1 ARF3 ARG1 ARHGAP25 ARHGAP45 ARHGDIA ARHGDIB ARL6IP5 ARPC1B

Column: jci-135-180900-s277.pdf-11-Protein
Genes (24): ARPC2 ARPC3 ARPC4 ARPC5 ATG3 ATIC ATP1A1 ATP1B3 ATP2B4 ATP5F1A ATP6V0A1 ATP6V0D1 ATP6V1B2 ATP6V1E1 ATP6V1G1 ATP7A AZU1 B2M BABAM1 BANK1 BASP1 BCAM BCAP31 BID

Column: jci-135-180900-s277.pdf-12-Protein
Genes (24): BIN2 BLVRB BOLA2B BPGM BPI BSG BST1 C1QB C1QBP C1QC C1R C1S C2 C3 C4A C4BPA C4BPB C4B_2 C5AR1 C6 C7 C8A C8B C8G

Column: jci-135-180900-s277.pdf-13-Protein
Genes (25): C9 C9orf40 CA1 CA2 CALD1 CALM3 CALR CALU CAMP CAND1 CANX CAP1 CAPG CAPN1 CAPNS1 CAPRIN1 CAPZA1 CAPZB CARHSP1 CASP14 CASP3 CAST CAT CAVIN2 CBX1

Column: jci-135-180900-s277.pdf-14-Protein
Genes (24): CBX3 CCDC175 CCDC88B CCL14 CCS CCT2 CCT3 CCT4 CCT5 CCT6A CCT8 CD14 CD2 CD226 CD248 CD2AP CD36 CD44 CD47 CD53 CD58 CD59 CD5L CD9

Column: jci-135-180900-s277.pdf-15-Protein
Genes (25): CD99 CDA CDC37 CDC42 CDK11B CDSN CEP290 CFB CFH CFHR1 CFHR2 CFHR4 CFI CFL1 CHD5 CHGA CHMP1A CHMP1B CHMP2A CHMP3 CHMP4A CHMP4B CHMP5 CIAO2A CLC

Column: jci-135-180900-s277.pdf-16-Protein
Genes (24): CLEC11A CLEC3B CLIC1 CLINT1 CLNS1A CLTA CLTB CLTC CLU CMPK1 CNN2 COPG1 COPS4 COPS9 COPZ1 CORO1A CORO1C COTL1 COX5B COX6B1 CP CPN1 CPN2 CR1

Column: jci-135-180900-s277.pdf-17-Protein
Genes (26): CREB3L4 CRKL CRLF3 CSMD2 CSNK2A1 CSNK2B CSRP1 CST3 CST7 CTSB CTSG CTTN CYBB CYBRD1 CYP26B1 DBN1 DBNL DCD DCTN1 DCTN2 DDB1 DDI2 DDX17 DDX21 DDX39B DEFA1B

Column: jci-135-180900-s277.pdf-18-Protein
Genes (25): DIAPH1 DIRAS2 DMTN DNAJB2 DNAJB4 DTYMK ECM1 EEF1A1 EEF1B2 EEF1D EEF1G EEF2 EFHD2 EHD1 EIF1AY EIF2S2 EIF3A EIF3B EIF3D EIF3G EIF3J EIF4E EIF4G1 EIF5 EIF5A

Column: jci-135-180900-s277.pdf-19-Protein
Genes (25): ELANE ELOC EMILIN1 EMILIN2 EML4 ENO1 ENO2 EPB41 EPB42 EPS15 EPX ERMAP ERP29 EVI2B EZR F10 F11R F12 F13A1 F13B F2 F5 F9 FABP5 FAM90A20

Column: jci-135-180900-s277.pdf-20-Protein
Genes (26): FAU FBLN1 FCER1G FCGR3A FCGR3B FCN1 FERMT3 FETUB FGA FGB FGG FKBP15 FKBP1A FLII FLNA FLOT1 FLOT2 FN1 FN3K FPR3 FSTL1 FYB1 G6PD GABRP GANAB GAPDH

Column: jci-135-180900-s277.pdf-21-Protein
Genes (25): GC GCA GCLM GDI2 GET3 GFUS GLIPR2 GLO1 GLRX GMFB GMFG GNAI2 GNB2 GNG2 GOLM1 GOLM2 GP1BA GP1BB GP5 GP6 GP9 GPI GPLD1 GPX1 GRB2

Column: jci-135-180900-s277.pdf-22-Protein
Genes (25): GRN GSN GSTO1 GSTP1 GYG1 H1-0 H1-10 H1-3 H1-5 H2AC21 H2AC7 H2AC8 H2AX H2AZ1 H2BC12L H2BC14 H2BC3 H2BC5 H3-3B H3-7 H3Y2 H4C16 HABP2 HBA2 HBB

Column: jci-135-180900-s277.pdf-23-Protein
Genes (24): HBD HBG1 HBG2 HBM HBQ1 HCLS1 HDGF HEBP1 HEG1 HGS HINT1 HLA-A HLA-B HLA-C HMBS HMGB1 HMGB2 HMGB3 HMGN2 HMGN5 HNRNPA1 HNRNPA2B1 HNRNPC HNRNPD

Column: jci-135-180900-s277.pdf-24-Protein
Genes (24): HNRNPF HNRNPK HNRNPL HNRNPM HNRNPU HNRNPUL2 HP HP1BP3 HPR HPRT1 HPX HRG HSP90AA1 HSP90AB1 HSP90B1 HSPA1B HSPA4 HSPA5 HSPA8 HSPB1 HSPD1 HSPE1 ICAM3 ICAM4

Column: jci-135-180900-s277.pdf-26-Protein
Genes (24): ITGAM ITGB1 ITGB2 ITGB3 ITIH1 ITIH2 ITIH3 ITIH4 ITM2B JCHAIN JMJD4 KCNB2 KEL KHDRBS1 KIF2A KIF5B KLKB1 KNG1 KPNB1 KRT1 KRT9 LAMTOR1 LAMTOR5 LASP1

Column: jci-135-180900-s277.pdf-27-Protein
Genes (23): LAT LCAT LCN1 LCN2 LCP1 LCP2 LDHA LDHB LGALS1 LGALS3 LGALS3BP LIMS1 LMNA LMNB1 LMNB2 LPA LRBA LRRFIP1 LSP1 LTBP1 LTF LUM LYPLA1

Column: jci-135-180900-s277.pdf-28-Protein
Genes (25): LYZ LZIC M6PR MACROH2A1 MAPK1 MAPRE1 MAPRE2 MARCHF8 MARCKS MASP1 MDH1 MIF MMP8 MMP9 MMRN1 MNDA MOB1B MPIG6B MPO MPST MSN MTHFD1 MTPN MVP MYH9

Column: jci-135-180900-s277.pdf-29-Protein
Genes (24): MYL12B MYL4 MYL6 MYL9 MYLK MYO18A NAA80 NACA NACA2 NAGK NAMPT NAP1L1 NAP1L4 NAPA NAPRT NAT10 NCAM1 NCF2 NDEL1 NECTIN1 NEDD8 NIBAN1 NID1 NUCLEOLIN

Column: jci-135-180900-s277.pdf-30-Protein
Genes (20): NID2 NME2 NPM1 NRAS NSFL1C NUCB2 NUCKS1 NUDT5 NUTF2 ORM1 ORM2 OSTF1 OXSR1 P4HB PABPN1 PACSIN2 PADI4 PAFAH1B3 PAK2 PALS1

Column: jci-135-180900-s277.pdf-31-Protein
Genes (24): PARK7 PARVB PASD1 PCBP1 PCBP2 PCDH1 PCMT1 PCNA PDCD10 PDCD6IP PDIA3 PDIA4 PDIA6 PDLIM1 PEBP1 PECAM1 PF4 PFDN1 PFDN6 PFN1 PGAM1 PGD PGLS PGLYRP1

Column: jci-135-180900-s277.pdf-32-Protein
Genes (24): PGLYRP2 PI16 PI4K2A PIKFYVE PIN1 PIP4K2A PKLR PKM PLCXD2 PLEC PLEK PLG PLIN3 PLP2 PMFBP1 PON1 PPBP PPIA PPIB PPM1A PPM1B PPP1R12A PPP1R2 PPP1R7

Column: jci-135-180900-s277.pdf-33-Protein
Genes (24): PPP2R1A PPP6R1 PRDX1 PRDX2 PRDX5 PRDX6 PRG4 PRKCSH PROC PROS1 PROZ PRPS1 PRSS3 PRTN3 PSAP PSMA1 PSMA2 PSMA3 PSMA4 PSMA5 PSMA6 PSMA7 PSMB1 PSMB2

Column: jci-135-180900-s277.pdf-34-Protein
Genes (24): PSMB4 PSMB5 PSMB6 PSMB7 PSMC1 PSMC2 PSMC3 PSMC4 PSMC5 PSMD1 PSMD11 PSMD2 PSMD6 PSMD9 PSME1 PSME2 PSMF1 PTBP1 PTGES3 PTMA PTMS PTPA PTPN6 PTPRC

Column: jci-135-180900-s277.pdf-35-Protein
Genes (24): PTPRCAP PTPRJ PTTG1IP PTX3 PURA PYCARD PYGL RAB10 RAB11B RAB14 RAB1A RAB21 RAB27A RAB27B RAB5B RAB7A RAB8A RAC1 RAC2 RAD23A RAD23B RALA RALY RAN

Column: jci-135-180900-s277.pdf-36-Protein
Genes (25): RANBP1 RANGAP1 RAP1B RARRES2 RBBP4 RBM25 RBMX RBP4 RETN RGS10 RGS19 RHOA RHOBTB2 RHOG RNF11 RNH1 RO60 RPEL1 RPL10A RPL12 RPL13 RPL15 RPL22 RPL27 RPL29

Column: jci-135-180900-s277.pdf-37-Protein
Genes (24): RPL4 RPL6 RPL7A RPL8 RPLP0 RPLP2 RPS10 RPS12 RPS14 RPS15 RPS15A RPS18 RPS19 RPS20 RPS21 RPS25 RPS27A RPS28 RPS3A RPS4X RPS6 RPS8 RPSA RSPH14

Column: jci-135-180900-s277.pdf-38-Protein
Genes (25): RSU1 RTEL1 RTN4 RUVBL1 RUVBL2 RYR1 S100A10 S100A11 S100A12 S100A4 S100A6 S100A8 S100A9 S100P SAA1 SAA4 SARNP SARS2 SCRN1 SDC4 SDCBP SEC22B SELENOP SELL SELP

Column: jci-135-180900-s277.pdf-39-Protein
Genes (25): SELPLG SEMA7A SEPTIN6 SERPINA1 SERPINA3 SERPINA6 SERPINB1 SERPINC1 SERPIND1 SERPINF2 SERPING1 SET SF3B3 SF3B5 SFPQ SH3BGRL3 SH3GL1 SH3KBP1 SIPA1 SKAP2 SKP1 SLC11A2 SLC12A6 SLC14A1 SLC1A5

Column: jci-135-180900-s277.pdf-40-Protein
Genes (25): NHERF1 SLC25A5 SLC2A1 SLC2A3 SLC30A1 SLC3A2 SLC44A2 SLC4A1 SLC7A1 SLK SMG5 SMIM1 SMIM5 SNCA SNRNP70 SNRPA SNRPB SNRPD1 SNRPD2 SNRPD3 SNX3 SOD1 SPARC SPARCL1 SPN

Column: jci-135-180900-s277.pdf-41-Protein
Genes (27): SPTA1 SPTAN1 SPTB SPTBN1 SPTBN5 SRGN SRI SRSF3 SSC5D ST13 STAM STEAP3 STIP1 STK26 STK4 STMN1 STOM STX12 STX4 STX7 STX8 STXBP2 SWAP70 TAGLN2 TALDO1 TBCA TCP1

Column: jci-135-180900-s277.pdf-42-Protein
Genes (24): CDC50A TF TFG TFRC TGFB1 TGM2 THBS1 THBS3 THBS4 TKT TLN1 TMEM9 TMOD3 TMPRSS11A TMSB4X TPD52L2 TPI1 TPM1 TPM3 TPM4 TPP2 TPT1 TREML1 TSG101

Column: jci-135-180900-s277.pdf-43-Protein
Genes (24): TSTD1 TTR TUBA1A TUBA3D TUBA4A TUBB TUBB1 TUBB4B TXN TXNL1 TYMP UBA1 UBE2K UBE2L3 UBE2N UBE2O UBE2V1 UBN2 UBXN11 UCHL3 UGP2 USO1 USP14 USP15

Column: jci-135-180900-s277.pdf-44-Protein
Genes (25): USP5 UTRN VAMP3 VAMP8 VASP VAT1 VCAN VCL VCP VIM VPS37C VPS4A VSIR VTA1 VTI1B VTN VWF WAS WASF2 WDR1 XRCC5 XRCC6 XRN1 YBX1 YWHAB

Column: jci-135-180900-s277.pdf-45-Protein
Genes (6): YWHAE YWHAG YWHAH YWHAQ YWHAZ ZYX

Column: jci-135-180900-s277.pdf-46-Name
Genes (23): EPHA2 ERP44 FAS FHL1 FTH1 GPC3 H2BC18 HAGH HUWE1 HYOU1 IGFBP3 LAMP1 LRG1 MYO1G NASP NEXN NPTN NRP1 PA2G4 PCSK6 PFDN4 PLVAP PPA1

Column: jci-135-180900-s277.pdf-47-Name
Genes (24): AIF1 AIMP1 AKR1B1 ALDH16A1 ALDH9A1 ALOX15 ALPL APMAP ARGLU1 ARHGAP1 AZGP1 CALCOCO1 CD177 CEACAM8 CNTRL COPS8 DNAJC8 DUSP3 DYNLRB1 EGF EIF3CL GCLC GGT1 GLRX3

Column: jci-135-180900-s277.pdf-48-Name
Genes (24): C1orf56 GOLGB1 GPSM3 HBZ HDGFL2 HK3 HNRNPAB ICAM2 LGALS9B LPCAT2 LRRC59 MANF MAPK14 NNT PDGFRA PRR4 RAB1B RALB RILPL2 RNASE2 ROCK1 RPRD1B RPS16 SGTA

Column: jci-135-180900-s277.pdf-49-Name
Genes (8): SMARCE1 SMC1A ST8SIA4 STX16 TMSB10 TNPO1 TSLIG1 WARS1
